Paper: PMC11574242 (part 3 of 5)
Gene lists read by software from the paper's tables and supplementary files (Rummagene). Names were converted to human gene symbols, whatever the organism studied; row order is not kept.

Column: 41598_2024_70455_MOESM5_ESM.xlsx-dn_CRA_vs_HC-Unnamed_33
Genes (1719): HMGB1, GRIA1, TEAD1, ABHD11, HINT1, AVL9, ARSF, LTBP1, KLHL4, ZCCHC7, KIF13A, NRBP1, REEP2, ANK3, CRIPT, ZNF609, STC2, TPO, PDLIM4, CCDC142, GNPDA1, CDC25C, NAGK, DOCK1, NMNAT2, KIAA0825, FAM227B, MSH2, HEATR5B, ST3GAL3, PCDHGB7, LRGUK, PCDHA13, MGAT4A, SOCS7, PNPT1, SLC4A1AP, SNX13, ABCG5, SP140, HSPA4, POU5F1, CEP112, XKR4, PRR14L, RBM22, TMPRSS11F, POU4F3, IQGAP2, GUCY1A2, MZB1, C5orf63, A2ML1, CHSY3, LONRF2, VPS37D, TSSK1B, DCHS2, MITD1, UGT1A5, PTTG1, CACNA2D3, CEP68, SLC4A4, AUTS2, SLC9A4, CMIP, PCDHA2, DCBLD1, WWC2, LYG2, PPP2R2B, PCDHA7, METAP1D, MFSD2B, NOS1, RGPD2, E2F6, SLIT3, ARHGEF33, PANK3, DBN1, RAD51AP2, SOWAHA, SLCO3A1, FBXW11, TRIM43, ACSL6, CSGALNACT1, MSGN1, ALMS1, SOAT1, PRR5L, EIF2B4, EBF2, RBM27, FCRL5, PROP1, ANKRD18A, TNFAIP8, FEM1C, PCDH12, RC3H1, MYO1D, CCM2L, AGBL5, FAM13A, GDF7, TMEM178A, SNRNP200, HDAC11, TIGD6, LIN54, RRM2, HAVCR1, OSBPL7, GABRG2, CASK, CALCOCO2, GALNT17, DDX27, BACH1, SPMIP10, CFAP36, CBFA2T3, SPTLC2, DIAPH2, CIB4, GALNT14, TMEM247, FSIP2, OLA1, DPY30, CFAP144, RBFOX1, GLB1, SIX2, ANKHD1, TYW1, KAT8, ZFYVE9, ADGRF3, OTX1, ADAMTS12, ADD2, NME5, HTN1, MOGS, ASB3, CTNND2, CXXC5, TMSB10, CDHR2, PCLAF, CXCL14, DDX6, ARHGEF4, LARP6, SPO11, CFL1, RBM6, TTLL6, PRCD, DDX1, SLC12A2, L3MBTL3, MACROH2A1, ITK, CIMIP5, TBPL1, IGF1R, HFM1, COBL, EFCAB9, BUD23, SLC35F3, NSUN5, PCDHGB4, SBDS, HSPD1, DNAAF10, PCDHA6, KCTD7, ZNF300, DCANP1, SPOCK1, TICAM2, CLIP4, EMX1, HK3, PRELID1, RBKS, NRG3, ST8SIA2, GALM, FBLN2, ZNF474, CPPED1, TXNDC9, FRMD4A, STING1, EIF4EBP3, PCDHGA12, TBL2, CYS1, TBXAS1, UGT1A1, SLC3A1, DDX46, BASP1, MATN3, WNT8A, HARS1, KHK, DNAH9, SENP2, SDK1, TJP1, UNC50, PRDM6, LCLAT1, PCDHB3, MDGA2, FAM153A, KIF3C, ANXA7, CAPN13, DCTN4, CREB3L1, BCL11A, TPH2, AAK1, ROR1, PAFAH1B2, SPINK5, EHD3, PROKR1, CRLF3, NSG2, MATR3, RFX8, PAIP2B, MRPS9, TMEM156, SPDYA, EPHB1, PTCD3, SMIM3, CACNA1C, PCDHA10, ST6GAL2, WDR55, MYO16, NAT8, NRG1, PCDHGC4, ADRA1B, HNRNPAB, LSAMP, MICAL3, EVA1A, SIX3, TTC32, UNC13C, PNO1, AGBL1, CD44, HIVEP1, DERL2, HRH2, MPHOSPH10, TSGA10, GTF2IRD1, LRP1B, ERLEC1, CRPPA, GPR75, NCK1, CDKL4, FGF18, F12, LRRTM2, ABHD1, SNRPF, COMMD1, TTC23L, ARL10, ATP6V1E2, RTN4, OTOA, COX5B, KCNIP4, GDF9, USP46, GTF2A1L, CNOT6, ACACA, ATP11B, WDCP, GNS, EIF4E3, TCF7L1, FGF13, TTLL3, SLC8A1, SH2D6, SLC22A2, SLC14A2, KLF11, SLC4A5, EGR4, CDO1, ALDOB, CD36, DNAAF1, NHSL2, PCSK2, MED7, CUX2, SPART, MCEE, AKAP19, SPATA24, FBXO11, RABGEF1, ASCC3, GPC5, CLINT1, IRS2, WBP1, CPSF3, PCDHB15, PCDHGB2, ACYP2, GEMIN6, CYP26B1, GLIS3, RMND5B, FAHD2B, UBLCP1, SPINK9, TRIM13, DNMT3A, RAB10, SAP30L, KLF13, TSPAN7, KLHL5, ZCCHC10, FABP6, MEGF9, PTPRQ, ZNF331, LRMDA, ADTRP, ATG10, BRD8, UNC79, PSD2, PUM2, TLX3, RNFT2, SND1, DTWD2, EFHC1, CSF2, IQCH, CYSTM1, TBC1D9, METTL27, EFCAB7, ACTR1B, C5orf47, PCDHB7, PATJ, NAV1, EIF2AK3, VAT1L, CNGA3, BEST3, HAND1, SLC25A12, KRCC1, NEDD4L, RELL2, STRN, CYRIA, ADCY3, KRTCAP3, NAV2, NDST1, LXN, PHYKPL, SLC4A9, ATOX1, ATP5MGL, ADAMTS19, MORN2, PCDHB13, ZNF514, DYNC2LI1, SLC23A1, XTBD1, IL5, ITGB1BP1, ZNF638, SIL1, PLGLB2, C1S, FAXDC2, SELENOI, THG1L, UBXN2A, MLH3, PCDHGA8, SLC25A46, TSPAN9, RNF145, C2orf42, LPCAT2, NTSR2, TRAPPC12, EIF4E1B, LDAH, NCOA1, VSNL1, NBAS, SLC24A3, LRRTM4, TRDN, ARID5B, TDRD7, GREB1L, YWHAQ, ELMOD3, ZNF451, CLDN14, CHN2, RNF14, ERC1, OSTN, CEBPZ, MCMBP, KCNIP3, JAK2, ABLIM3, B4GALT7, ALDH7A1, AMFR, TGFA, EPB41, HDAC3, RAB31, HAUS8, DNAJC30, HMCN1, ME3, CDKL3, CCDC85A, STK32A, PGGT1B, ARSI, THUMPD2, JADE2, STON1, GRPEL2, IDH3A, FAM228A, STAG1, APBA2, EFHD1, TMTC1, OXER1, IL4R, CFAP77, LGR4, SLC9B2, RASGEF1B, TDRD15, SCFD2, THAP9, MAT2A, EGFR, PLEK, TMED7, DRC10, TTC7A, PPP2CA, CIMIP2C, FBXL13, PCDHB5, EBF1, PCDHA12, SCFD1, CEP43, PEBP4, TRIM50, AMBRA1, ARPC4-TTLL3, TEX261, RHOA, TMEM108, PPARGC1B, DYSF, RNGTT, RBBP8, RGPD4, MAN1A1, PAN3, TTC1, UNC5A, KIF16B, CALCRL, BMPR1A, SF3B6, FAM184B, ATP10B, LTF, PCDHGA7, SMYD1, GNLY, BNIP1, RNF103-CHMP3, NT5C1B, CPAMD8, PCDHGC3, CACNB2, HADHA, UBAP1, VAMP8, HARS2, TSLIG2, YIPF4, TANGO6, PHACTR1, ANKRD39, LBX2, FHIP2A, IQCJ-SCHIP1, MKLN1, CALN1, CHST10, LYG1, CRACDL, PFN4, SOCS5, POLE4, ROCK1, LPIN1, SLC1A4, PRKCH, ARHGAP25, ID2, PPM1B, HK1, MRPL22, GM2A, APLF, CDX1, NFU1, HSPE1-MOB4, SPRED2, IL4, SLC9C1, ZMAT2, TLX2, IL13, ATG12, IMMT, TMEM127, IL3, BRDT, SNX17, CRAMP1, YPEL5, CTNNA3, PDE7A, CFAP47, TACR1, CYP1B1, NCOA3, PREPL, BCL7B, TGFBI, HNRNPLL, CA13, LUZP2, CSNK1A1, CAPN14, LEAP2, CACNA1A, EDC3, ALK, CDH23, HMMR, ADGRL3, PCARE, FAHD2A, HK2, TMEM184A, DTNB, CRIM1, TRMT61B, CNGB1, WDR20, GEMIN5, AFTPH, CAMTA1, PDLIM7, GARIN3, RMND5A, SFXN1, ZFP1, REEP5, EIPR1, SERPINE3, TTC27, PCLO, CCT4, DMD, SNX24, UGT1A3, DRD3, DND1, NCAPH, GPR137B, PRKG1, SPARC, DUSP1, KLHL29, BTN2A2, ADAMTS17, NLRC4, RDH14, PCDHGA4, MORN5, OSR1, PREB, FOXB1, DCDC2C, TBC1D5, KPNA1, COLEC11, GABRB2, SPMIP9, GABRP, SLC35A4, FBLL1, PFN3, ASAP2, EPRS1, PCMT1, PALLD, ARAP3, RNF149, NEUROG1, UGT1A9, FABP1, RAD50, ASTL, LARS1, NACC1, C2orf81, PCDHB14, CSNK1G3, MRPL53, LAPTM4A, MYH14, GFM1, CD207, FSTL4, NSD1, POLR1B, CATSPER3, RANBP17, DOCK3, INPP4A, CNOT11, PKHD1, SAR1B, SLC36A1, SLC5A6, POU2F2, PRKN, SPINK13, PLEKHA3, GLRA1, KATNBL1, MAL, ANKRD53, HS1BP3, HCK, MIPEP, SMC1A, MLXIPL, B3GNT2, THAP4, CENPA, TCF7, NMS, TIA1, FOXP1, NPM1, HIP1, ITSN2, HTRA2, TRIB2, SPINK7, MOB1A, RETSAT, STS, APIP, LGR5, EFEMP1, RPS27A, MXD1, UGT1A7, EIF2AK2, PCDHB11, FGFR4, SRP19, USP34, FAM124B, EML2, SRFBP1, ARHGAP15, WSCD2, GRIN2B, NARF, HMCN2, MAFB, CPVL, ZAP70, SEC24A, TMEM131L, STX1A, REG1B, FOXO1, TGOLN2, RARS1, PDIA5, FKBP6, GAREM2, GRIA4, BOD1, NEURL1B, PKDCC, PDCL3, PPP3R1, EXOC6B, TOGARAM2, PROM2, CENPO, SLC39A12, USP6NL, LGALSL, SNTG2, EPHA6, DLG5, CAP2, FMNL3, SLIT1, DRD1, UXS1, ALLC, ANKS1B, AOPEP, PCDHA3, SMYD5, BPNT2, SHISA6, TNR, ITGB3BP, ASB15, PCDHB6, WDR54, SLC5A7, YES1, SNX2, TAF5, DLG2, EFHC2, PDZD2, PHF20, LYRM7, CCDC88A, IL36R, CYB5R3, GTF3C2, NCALD, HDAC9, CYP4X1, TMEM248, FAM114A2, UBE2H, CIRSR, SDHAF3, DNAH17, SLC7A8, WDR27, CCDC121, INSYN2B, CAD, LMAN2, GRM3, PROB1, GPX3, PCDHGB6, MDH1, THADA, CLHC1, CNTN4, YIPF5, SLC24A1, TDRD3, RNF103, DTNBP1, UBTD2, KCMF1, SCGB3A2, RELCH, APBB3, RPL26L1, WWOX, NRG2, SCHIP1, ACTR2, FBN2, RASAL2, ADRA2B, PROSER1, CREBRF, EGF, CNNM3, WBP1L, PCGF1, SDC1, MRAS, TRPC7, COX7A2L, C5orf15, MTIF2, GALNT16, CFDP1, TIMD4, HSPB8, CBFA2T2, LARP1, KIF3A, ARID1B, NLN, ZFP36L2, FAM194C, ATP6V1C2, JAKMIP2, CSF1R, UGT1A10, PLB1, HTR4, MSH6, CDC42EP3, TMCO6, RGSL1, EIF3H, PURA, PSMD1, RNF44, ABTB3, FAM193B, AUP1, NRXN1, NCK2, DNAJC18, IGF2BP1, MSX2, IL18R1, GEN1, UST, RNF150, PAM, PCDHB16, NKAIN3, PUS10, CUX1, PLCH1, GMCL1, MFAP3, STK10, N4BP3, PIK3R4, PEX13, PCDHB4, BMP1, SH3TC2, DQX1, ANKRD11, CDC23, ADAM17, FIGLA, SEMA4F, UGT1A6, MRPL19, FBXO48, STARD7, CYFIP2, TRIM54, PXDN, ELF2, UPF2, PARP4, RMDN2, MYT1L, KIAA1217, CACNG3, SLC34A1, ZFHX4, FNDC4, TAF1B, CYGB, POU3F3, LY6G5C, MRPL30, KCNG3, MTHFD2, PCDHB8, PPIC, KCNK12, CSMD1, SKP1, SLC30A3, BAZ1B, KCNB2, ZNF385D, PARP11, RHEX, TOP3A, WWC1, TPRKB, P4HA2, UBR5, HADHB, ITGBL1, GPATCH11, UBR1, SEC24D, G3BP1, WARS2, IL17B, ARHGAP31, CAMK2B, TRIM36, TENM2, MAP3K15, SOX11, TCF23, DPYD, CAPG, DNAAF2, KCTD16, SGK3, RNF144A, KCNMB1, DOK3, TMC2, EPN2, CD8A, CTXN3, TTC6, ANKRD23, ZFAND3, IAH1, TMEM132D, FAM161A, ST3GAL5, CPEB4, MPP7, SPR, RPRD1A, LRRTM1, TRAPPC11, ERGIC1, SPAM1, ANKRD36, SPDL1, TMEM232, SLC39A9, FHL2, GRHL1, GPR45, DOCK5, WDR36, RAB1A, SEC14L1, CLTB, GFPT1, PITX1, PFDN1, CD5L, DGKB, EHBP1, KLHL35, PAIP2, LDLRAD3, GPAT2, HIGD2A, AKR1D1, PLAC8L1, KAT6B, GMDS, SLIT2, SORCS2, DELE1, CNTLN, C5orf24, YTHDC2, ME1, THOC3, VDAC1, CCDC38, FANCL, C2orf15, ERG, NRXN3, TMC7, TCHP, MINAR2, CCSER1, ACAD9, CAP1, GCFC2, COQ8A, PCDHB1, TBC1D8, PCDHGA1, ARHGEF3, CD14, SH3TC1, SLC4A7, TET3, TBC1D4, ARID5A, KANK3, FAF2, GPN1, RGS6, GIT2, GKN1, IL12B, NREP, SPAST, FOXN2, PEX14, MEMO1, KCNIP1, DOK1, PAPOLG, SLC25A48, GPHN, GRIP1, RNF216, DYM, RGPD3, ZNF513, PCDHA1, PTRHD1, LIPT1, ANXA6, TSLIG3A, CDK14, FAT2, CAMLG, SLC35F6, SLC26A7, SLC27A6, TSLP, SULT2B1, PLCXD2, CAMKMT, ARL14EPL, FAM53C, NCAM2, PLAC1, RAPGEF6, RGPD1, SPINK14, FTMT, TTC31, C5orf46, CAMK1D, USP39, EGR1, PPARD, XDH, NT5C1B-RDH14, F5, SPATA31H1, C2orf78, PCYOX1L, ACTL8, DRC1, SYNPO, MRPL33, LEMD3, LVRN, RPS7, IL9, DOCK2, CAMK4, BMPR1B, VAMP5, APC, C5orf58, HNRNPA0, KIF4B, HAT1, PIGL, NOTO, CCT7, PCBD2, ARHGAP26, PCYOX1, TSPYL6, POLA1, NKX2-5, VIT, PCDHA9, MCFD2, APOO, ARHGEF37, ZNF438, MBD5, COL12A1, SIPA1L3, DIABLO, EIF4G3, KCNF1, SMAD5, UGT1A4, EPAS1, KDM3A, ZNF510, PAX7, ARHGAP17, MPPED2, PRKD3, CD8B, TRIM74, PRSS8, RRAS2, CWC27, SFTPB, ABR, CA5B, PCDHGA6, TAF3, PCDH1, KDM3B, DNAJC27, TMEM182, LRCH3, KDM1B, RCN1, EPCAM, CRHR1, CNOT8, AFAP1L1, SEMA4C, QPCT, LIG1, MAT2B, ZNF346, GALNT10, NMUR2, PLXNA4, EIF2B5, HS6ST3, RNF10, GOPC, GREB1, FOSL2, CLEC4F, SLC25A2, OSBPL1A, LOX, ADAM19, ATL2, CTNNA2, FAM135A, OXR1, TCERG1, FRMD4B, CLSTN2, PDE6A, FBXO38, FEZ2, FAM53B, IL1R2, UGT1A8, CCDC110, STARD4, RAB24, ASPRV1, SLC25A13, RGS14, SGCZ, ASXL2, SAV1, ADAM10, SLU7, UBE2B, SANBR, KIFC3, KIAA1191, BMP10, DDX41, NUDCD2, SDHA, SNX32, SH3PXD2B, CD74, PLEKHH2, RPIA, LOXL3, PLGLB1, MYOT, CCND3, VAX2, SEPHS1, RAB11FIP5, SFMBT2, POMC, ATOH8, SRA1, PCDHGA10, TMEM17, RABGAP1L, HPCAL1, ARID2, IFT172, SMC6, HMGXB3, PELI2, CNNM4, ATRAID, PCDHA4, MAPRE3, PCDHGB3, WDR35, RPS14, CEBPZOS, ATF7IP, FNDC9, MARCHF3, UGP2, SEC16B, MYO3B, FOXI1, TRHDE, PCDHB10, OPCML, EML6, SERTAD2, TIFAB, NOL10, RAPGEF1, RASGRP3, WDFY3, PCDHB2, UQCRQ, FAM91A1, WWP2, SMIM23, RHOQ, HAVCR2, PDE7B, SUCLG1, PDIA6, TMEM270, ATM, CACNA1B, NDUFAF7, PRKCE, SULT1C3, BHLHE40, CCDC12, SLC26A2, LILRA4, MYCN, C10orf90, MVB12B, POLR1A, NDFIP1, ZFAND4, NCKAP5L, DDR2, ANXA4, CANX, ADRB2, COP1, NUP210L, TNS3, PSME4, SRBD1, ENPP1, AKAP6, SCN3A, CFAP95, BOLA3, ZNF470, IGIP, CCDC69, CALB1, CPEB3, ROBO2, SPRY4, KIF20A, PHF3, ETAA1, LRSAM1, C1D, COBLL1, SLC30A6, RPS6KA2, FIP1L1, NEGR1, GMNN, SLC6A7, DCTN1, TRMT1L, DMXL1, HSD17B4, MTA3, EPB41L4A, AP3S1, M1AP, C5orf52, OSBPL8, ZBED8, LMAN2L, PCDHGA11, MACF1, FAM135B, C1QTNF2, ANK2, DLGAP2, MAP4K4, ITPRIPL1, SPINK6, NTAQ1, ZNFX1, PRR30, ADA2, FNIP1, TCOF1, PEAK1, DNAJC5G, REL, REG1A, LSM11, ZNF608, PTPRT, FAM13B, GOLGA4, GPR151, GRID2, ABCB5, PHLDB2, TRABD2A, GRM5, PCDHGB1, ZNF407, MRPL35, TTC39A, KANSL3, DEMA1, DIAPH1, STON1-GTF2A1L, PPP1R21, DNAH6, SLC23A2, DCP2, GPR75-ASB3, MYO9A, PDGFRB, PCDHA5, EMILIN1, PKD2L2, SULT6B1, BMP6, ROCK2, CGREF1, ATP6V0E1, REEP1, TSPAN17, STIL, SLC25A24, FSHR, CNTNAP2, ADI1, PPM1G, ANKHD1-EIF4EBP3, ZNF714, TMED7-TICAM2, POM121, MEIS1, INO80B, NTRK3, NR3C1, SLC22A4, MXD3, CCDC158, SLC35F2, MAP2K4, PPP1R9A, SLC36A3, BIRC6, SPATA18, CLDN3, U2SURP, GRK6, HAAO, ZNF512, SUSD6, UBE2D2, SGCD, TMEM132C, IPMK, MYOZ3, SIK3, PRR16, PWWP2A, RTKN, CTNNA1, SOS1, LRPPRC, CREG2, RASGRF1, C2orf68, GPRIN1, UBASH3A, PELI1, SPATS2L, UIMC1, CCNG1, DHX57, KDM2A, NOP16, IRF1, KANK4, THSD4, GABRA6, PCBP1, UHMK1, EML4, TMED9, BCCIP, EIF5B, NIPA1, GFRA3, CACNA1E, FAM170A, TIMCC, FCHSD1, ADIPOR2, CYSLTR1, C8orf44-SGK3, GINS1, SNRPG, PCDHA11, ACTG2, PRELID2, FLNB, FAM178B, SNCB, TSPAN5, INSR, KCNK3, DEPTOR, FGD4, TNIP1, NDUFA2, SLC22A5, PALM2AKAP2, NR3C2, PPP4R3B, PPM1D, OST4, IL1R1, HEPH, CHAF1A, AFF4, TMEM150A, SEMA3E, IFT54, ATP2B1, ASAP1, OTOF, APOB, CIMIP6, SH3RF2, DCAF10, TTLL4, CAMK2A, TMTC2, CMPK2, XPO1, BABAM2, GLCCI1, PCDHA8, SIMC1, UBE2N, HAPLN1, KAZN, ODC1, PCDHB12, AFG2A, MDN1, TFCP2, ANKRD36C, SNRNP27, KCNJ1, GRB7, SPTBN1, HMHB1, KCNS3, ZNF490, CCNI2, PCDHGC5, TXNDC15, BMPER, TEKT4, NGF, REG3A, SPPL3, STPG4, ECRG4, LMNB1, LBH, AGBL4, PPM1H, CDC42SE2, EFCAB6, RNASEH1, TLN2, PCDHGA3, COG7, IK, CNRIP1, SLC9A9, RHOB, IGFL4, GGCX, CHMP3, CCNJL, TMEM131, FAM228B, TSPAN14, TMEM214, EFR3B, CLDN4, KCNN2, NEK10, PRRC1, HIVEP2, MCC, MEX3C, HTR7, PPP1R12B, SESN1, COA5, COL14A1, PCDHGA5, KLHL3, DPYSL5, FGD6, HEATR6, GABRA1, PPP1CB, ISOC1, FBXO41, FZD9, GRAMD2B, DCP1B, SLC9A2, HEG1, REG3G, HAUS6, ATP6V1B1, PIGF, PRR7, MPV17, IL18RAP, SPINK1, SEMA6A, PRADC1, DGUOK, ECSCR, PIRT, DSCAM, MAP4K3, FGF1, HSPA9, SFXN5, CIAO1, DPYSL3, FAM8A1, NWD2, SOX30, MAPRE2, ENPEP, TGFBRAP1, EGLN3, SRSF7, RNF181, NHP2, FHOD3, PCDHGA9, MAP3K19, PDXDC1, ATP13A4, MRPS5, DNAI2, SLC66A3, KATNAL1, GKN2, NCKAP1, VWF, MAP3K21, FKBP1B, PPARG, AFF3, CA6, REV1, ANTXR1, NDUFAF2, MEGF10, SENP5, VRK2, KLF12, ETF1, TMEM117, VPS54, GCKR, SLC67A2, THNSL2, CELF2, COQ8B, PCDHAC1, PCDHAC2, ANKH, LRATD1, UCN, ATP7A, FAT3, GRHL3, SAMTOR, TAF7, VWA3B, KCND2, MAPK10, WDPCP, KNTC1, DUSP2, RSF1, ECPAS, CALM2, RSAD2, MED27, ATAD2B, SPECC1, HBEGF, GRXCR2, CEP120, CPLX2, NAALADL2, CHAC2, COMMD10, SUPT7L, CARD11, SLC36A2, CCDC112, POP1, KIDINS220, GAPVD1, ZBTB38, RFWD3, CNOT4, WDR43, SZRD1, PHAX, STAMBP, NIPAL4, NFIA, SHROOM1, MBOAT2, NFATC3, IL33R, SNCAIP, LCP2, PCDHGA2, ABCG8, IRGM, ZNF2, NRDC, C6orf89, SEPTIN8, NPAS2, RIPOR2, DUSP11, LHCGR, LECT2, SPINT2, RPL31, PDSS2, SLC25A34, PDE4D, CPNE8, TP53I3, PHEX
